Paper: PMC5253120
Source: Rummagene, which extracts columns of genes from supplementary tables. Genes are given as human symbols even where the study used another organism, and not in the table's order.

Column: v1.xml-Table_3-I_a
Genes (19): ACSS1 ADRA1A CYP26C1 DYNC1I1 ELK1 EPHA5 FTHL17 GABRA2 GALNTL6 KLHL13 NPY1R NXPH2 POLA1 SIX6 SMIM10L2B SPHKAP TOP3A TSC22D3 ZFP3

Column: v1.xml-Table_3-II_a
Genes (12): CAMKK1 EFNA5 HOXD10 KCNA4 MYOD1 PAX3 SCT SMC1A SNCA SST TRPC3 UCN

Column: v1.xml-Table_3-III_a
Genes (20): AVPR1A AVPR2 BRCA1 COIL CORT EPHB2 GSK3B ID2 ID3 MCM6 NFIC PARP1 PAX6 SPHK1 SSTR2 SSTR3 STAU1 TLE1 TLE5 TXNDC17
